Source: Rummagene, which extracts columns of genes from supplementary tables. Genes are given as human symbols even where the study used another organism, and not in the table's order.

Genes (13): CCR2, CD68, CD80, CSF1R, CX3CR1, CXCR2, CXCR4, FAM20C, IL4R, ITGAX, KIT, PTPRC, ROS1
Column: v1.xml-Table_1-Unnamed_0

Paper: PMC3996827
